Paper: PMC9320584
Source: Rummagene, which extracts columns of genes from supplementary tables. Genes are given as human symbols even where the study used another organism, and not in the table's order.

Column: ijms-23-07596.nxml--Gene_Expression
Caption: brain PGC-1α (0.850 ± 0.057 vs. 0.852 ± 0.042; p = 0.525) (Figure 4b). **Table 2**  Summary of qRT-PCR results in brainFNDC5PGC-1αBDNFIGF-1NGFFGF-2IL-6IL-1βIL-4IL-10IL-1ra
Genes (8): BDNF, FGF2, FNDC5, IL10, IL1RN, IL4, IL6, NGF
